Paper: PMC10746249
Source: Rummagene, which extracts columns of genes from supplementary tables. Genes are given as human symbols even where the study used another organism, and not in the table's order.

Column: mbio.01318-23-s0003.xlsx-Network_Cluster_Membership-Genes
Caption: Genomics Drop-Seq protocol (Fig. 2; Data S1) (26). We analyzed the combined data sets (**Table S1**)  mbio.01318-23-s0006.docxSingle-cell RNA-sequencing statistics for ;iver organoid samples  Click here for additional data file
Genes (226): AAR2 ABCF2 ACAD9 ADCK5 ADRM1 AGO1 ALYREF APOOL ATP5F1A ATP5F1C ATP5IF1 ATP5MC2 ATP5ME ATP5MF ATP5MG ATP5MK ATP5PD BUD13 CASC3 CCDC8 CDC40 CHCHD2 CISD3 COX15 COXFA4 CPSF3 CTTN CUL7 CWC15 CYC1 DDOST DDX17 DDX23 DDX5 DDX56 DNAJC8 DUX4 EBNA1BP2 EEF1AKMT3 EFTUD2 EIF2S1 EIF2S2 EIF2S3 EIF3C EIF3D FGD1 FLOT1 FN3K FOXRED1 FTSJ3 GNL3 GOLGA6L10 GRWD1 HNRNPA0 HNRNPA1 HNRNPA3 HNRNPH1 HNRNPR HUWE1 IGF2BP2 IGF2BP3 ILF3 ITGA4 L1TD1 LARP7 LMAN1 LRPPRC MEPCE MEX3C MPHOSPH10 MRPL50 MT-ATP6 MT-ATP8 NAP1L1 NENF NFKB2 NKX2-6 NOLC1 NOP58 NWD1 OAS1 OBSL1 P2RY6 P4HA1 PABPN1 PCBP2 PHF5A PNO1 PPIH PPIL2 PPT1 PPWD1 PRKN PRPF4 PRPF6 PRPF8 PTBP1 PYM1 RBM25 RBM8A RC3H1 RC3H2 RCL1 RIOK1 RIOK3 RPL12 RPL13 RPL17 RPL18 RPL23A RPL27 RPL27A RPL29 RPL31 RPL32 RPL34 RPL35A RPL36 RPL36A RPL4 RPL5 RPL6 RPLP0 RPLP1 RPN1 RPN2 RPRD1B RPS10 RPS11 RPS12 RPS13 RPS15A RPS16 RPS17 RPS18 RPS19 RPS2 RPS20 RPS23 RPS24 RPS25 RPS28 RPS29 RPS3 RPS3A RPS4X RPS4Y1 RPS5 RPS6 RPS7 RPS8 RPS9 RPSA RRP12 RRS1 SAFB SART1 SEC23A SEC23B SEC61A1 SEC61A2 SEC61B SEC61G SERPINA11 SETD1A SF3B3 SHKBP1 SIPA1L3 SIRT7 SLBP SLC25A3 SLC25A5 SMNDC1 SMTN SNAI1 SNRNP70 SNRPD1 SNRPD2 SNRPD3 SNU13 SNW1 SNX9 SORBS2 SPTAN1 SPTBN1 SRP14 SRP19 SRP68 SRPRB SRRM2 SRRT SRSF11 SRSF4 SRSF5 SRSF6 SSR1 SSR4 SSRP1 STAU1 STOML2 STON2 SURF6 SYF2 TARDBP THOC6 TMPO TNPO1 TNPO3 TRIR TSR1 TXNL4A U2AF1 U2SURP UBE2M UBL4A UQCRC2 URAD UTP14A VDAC1 VN1R2 WDR76 WDR77 YBX1 ZCCHC4 ZNF207 ZNF746
